Paper: PMC1331981
Source: Rummagene, which extracts columns of genes from supplementary tables. Genes are given as human symbols even where the study used another organism, and not in the table's order.

Column: ppat.0020002.st001.xls-human-Unnamed_0
Caption: thought to be required for catalytic activity were classified as alternative catalytic function (ACF) (**Tables S1**)  RD Kinases in Yeast, Fly, Worm, Human, Arabidopsis, and Rice KinomesMotifs for kinase subdomains II, VI, and VII are shown for each kinase.(1.2 MB XLS)  Click here for additional data file
Genes (265): AAK1, ACTR2, ACVR1, ACVR1B, ACVR1C, AKT1, AKT2, AKT3, ALK, AMHR2, ARAF, AURKB, AURKC, AXL, BLK, BMP2K, BMPR1A, BMPR1B, BMPR2, BMX, BRAF, BRSK1, BRSK2, BTK, CDC42BPG, CDC7, CDK10, CDK11A, CDK12, CDK14, CDK15, CDK16, CDK17, CDK18, CDK2, CDK20, CDK3, CDK4, CDK5, CDK6, CDK7, CDK8, CDK9, CDKL1, CDKL2, CDKL3, CDKL4, CDKL5, CHEK1, CHEK2, CILK1, CIT, CSF1R, CSK, CSNK1A1, CSNK1G2, DCLK1, DCLK2, DCLK3, DDR1, DDR2, EGFR, EIF2AK1, EIF2AK2, EIF2AK3, EIF2AK4, ERN1, FER, FES, FGFR1, FGFR2, FGFR3, FGFR4, FGR, FLT1, FLT3, FLT4, FRK, FYN, GAK, GCK, GRK1, GRK2, GRK3, GRK4, GRK5, GRK6, GSK3A, GSK3B, HCK, HUNK, IGF1R, INSR, INSRR, IRAK4, ITK, JAK1, JAK2, JAK3, KDR, LATS1, LATS2, LCK, LIMK1, LIMK2, LRRK2, LTK, LYN, MAK, MAP2K1, MAP2K2, MAP2K3, MAP2K4, MAP2K5, MAP2K6, MAP2K7, MAP3K1, MAP3K10, MAP3K11, MAP3K13, MAP3K2, MAP3K20, MAP3K21, MAP3K3, MAP3K4, MAP3K5, MAP3K6, MAP3K7, MAP3K8, MAP3K9, MAP4K1, MAP4K5, MAPK10, MAPK8, MAPK9, MAPKAPK2, MAPKAPK3, MAPKAPK5, MARK1, MARK2, MARK3, MARK4, MAST1, MAST2, MAST3, MAST4, MASTL, MATK, MELK, MERTK, MET, MKNK1, MKNK2, MOK, MST1, MST1R, MUSK, MYO3A, MYO3B, NEK1, NEK10, NEK11, NEK2, NEK3, NEK4, NEK5, NEK6, NEK7, NEK8, NEK9, NIM1K, NLK, NTRK1, NTRK2, NTRK3, OSR1, PAK1, PAK2, PAK3, PAK4, PAK5, PAK6, PASK, PDIK1L, PDK1, PIM1, PIM2, PIM3, PINK1, PKN1, PKN2, PKN3, PLK1, PLK2, PLK3, PLK4, PNCK, PRKAA1, PRKAA2, PRKACG, PRKG1, PRKG2, PRKX, PSKH1, PTK2, PTK2B, PTK6, RAF1, RET, RIPK3, ROCK1, ROCK2, ROS1, RPS6KA1, RPS6KA2, RPS6KA3, RPS6KA4, RPS6KA5, RPS6KA6, RPS6KB2, SBK1, SGK1, SGK2, SGK3, SIK2, SIK3, SLK, SNRK, SRC, SRM, STK10, STK24, STK25, STK26, STK3, STK32A, STK32B, STK32C, STK33, STK35, STK38L, SYK, TAOK2, TBK1, TEC, TEK, TESK1, TESK2, TIE1, TNK1, TNK2, TSSK1B, TSSK2, TSSK3, TSSK4, TSSK6, TTBK1, TTBK2, TXK, TYK2, TYRO3, UHMK1, ULK1, ULK2, ZAP70

Column: ppat.0020002.st003.xls-human-Unnamed_0
Caption: for catalytic activity were classified as alternative catalytic function (ACF) (Tables S1, S2, and **S3**)  ACF Kinases in Yeast, Fly, Worm, Human, Arabidopsis, and Rice KinomesMotifs for kinase subdomains II, VI, and VII are shown for each kinase.(379 KB XLS)  Click here for additional data file
Genes (30): CAMKV, CASK, GUCY2C, GUCY2D, GUCY2F, ILK, IRAK2, IRAK3, KSR1, KSR2, MLKL, NPR1, NPR2, NRBP1, NRBP2, PSKH2, PTK7, RPS6KC1, RPS6KL1, SCYL1, SCYL2, SCYL3, STK40, STKLD1, STYK1, TBCK, TEX14, TTN, ULK4, VRK3

Column: ppat.0020002.st002.xls-Fly-Unnamed_2
Caption: be required for catalytic activity were classified as alternative catalytic function (ACF) (Tables S1, **S2**)  Non-RD Kinases in Yeast, Fly, Worm, Human, Arabidopsis, and Rice KinomesMotifs for kinase subdomains II, VI, and VII are shown for each kinase.(451 KB XLS)  Click here for additional data file
Genes (14): CAMKK2, CLK1, DAPK1, DYRK1A, IRAK1, MOS, PBK, PDGFRB, PIK3R4, PRKD1, RYK, SIK1, TTK, ZHX2

Column: ppat.0020002.st002.xls-Human-Unnamed_0
Genes (52): BUB1, BUB1B, CLK1, CLK2, CLK3, CLK4, DAPK1, DAPK2, DAPK3, DYRK1A, DYRK1B, DYRK2, DYRK3, DYRK4, HIPK1, HIPK2, HIPK3, HIPK4, IRAK1, LMTK1, LMTK2, LMTK3, MOS, MYLK, MYLK2, MYLK3, MYLK4, MYT1, PBK, PIK3R4, PKD1, PKD2, RIPK1, RIPK2, ROR1, ROR2, RYK, SPEG, SRPK1, SRPK2, SRPK3, STK11, STK17A, STK17B, TLK1, TLK2, TP53RK, TTK, UHMK1, ULK3, VRK1, VRK2
